Source: Rummagene, which extracts columns of genes from supplementary tables. Genes are given as human symbols even where the study used another organism, and not in the table's order.

Genes (26): JUN, SIX1, MEF2A, HOXA4, TCF7L1, TEAD1, ZNF449, TCF4, ETV5, ZBTB18, NFYC, TFEB, HEY1, ETV6, ETV1, SOX8, SNAI1, MYCN, RBPJ, SOX13, TCF7L2, PBX3, MEIS1, KLF12, YY1, POU2F1
Column: 41467_2026_70798_MOESM4_ESM.xlsx-S2-gene

Paper: PMC13172434
